Paper: PMC7885269
Source: Rummagene, which extracts columns of genes from supplementary tables. Genes are given as human symbols even where the study used another organism, and not in the table's order.

Column: fgene-12-614379.nxml--Targeted_genes
Caption: congenital disorders or immunodeficient rabbits (Song J. et al., 2017, 2018) as shown in **Table 2**  Human congenital disease models of KO rabbits recently created by CRISPR-Cas9 or TALENαA-CrystallinGJ48ANO5DMDMyostatinATP7BDentin matrix protein 1GADD45GGlucokinaseFumarylacetoacetate hydroxylaseHOXC13FBN1SRYLMNA
Genes (8): ANO5, ATP7B, DMD, FBN1, GADD45G, HOXC13, LMNA, SRY
